Paper: PMC12869252 (part 6 of 12)
Gene lists read by software from the paper's tables and supplementary files (Rummagene). Names were converted to human gene symbols, whatever the organism studied; row order is not kept.

Column: mmc1.xlsx-ST8-Unnamed_436
Genes (46): FCGR2A CD33 PSRC1 PRSS8 FADD SPINK1 PRSS22 NCAM1 GPNMB SNAP25 GFAP MET LRG1 BID PHACTR2 MFAP5 PDE5A VASH1 NRGN L3HYPDH TPPP3 MRI1 SUSD4 CD248 FOSB SBSN PCYT2 S100A16 ENAH NAGK FGR CLC MIF PLIN1 NGFR CXCL10 FXYD5 DLG4 LHPP IL36G FABP6 SIGLEC1 BCAT1 KRT5 CDHR2 SERPINB1

Column: mmc1.xlsx-ST8-Unnamed_437
Genes (47): MTHFSD YES1 OPLAH ARFIP1 CD300E NFKB1 SUOX SERPINH1 MSRA LEO1 PLA2G2A PPP1R9B DAAM1 TDRKH COL9A1 GUCA2A MYOM1 DYNLT3 CDC42BPB SORCS2 ALDH2 PRSS53 NCAM1 SEMA4D ENTPD2 FLT4 CSF2RB ARL13B ITPA DNER VMO1 CPB1 MAMDC2 AXL MYCBP2 HGS SLC39A14 NRCAM STX1B MASP1 RBKS TGFBR3 FOS INPP1 CEACAM1 BOC CNTN2

Column: mmc1.xlsx-ST8-Unnamed_438
Genes (47): CD22 FABP3 TNFSF10 HSD17B14 GGH FLRT2 RP2 RAB11FIP3 BAMBI NAMPT CHMP1A TLR3 STX6 CAMKK1 LCN2 STX8 CASP10 LEFTY2 AXL CHAD LPP RILPL2 CDHR1 CD36 CYB5R2 F11R ARL13B TIMP3 BACH1 CLEC4A PSIP1 PIBF1 SV2A AXIN1 PCSK7 DCTD EHBP1 PLXDC1 MYL1 OMD HSPA1A NFYA CPLX2 SELE C2orf69 PECR RNASET2

Column: mmc1.xlsx-ST8-Unnamed_439
Genes (47): MYO9B SERPINB1 PTPRN2 CSF3 APOL1 SERPINA1 TLR4 RET SLIT2 PMM2 THBS4 CNST OLR1 NGFR OGN SEC31A RILP ADAMTSL2 SUSD2 TYMP NEXN CXCL1 BACH1 GPD1 PI3 CORO6 CRTAM STX4 TBC1D23 LCN2 SULT2A1 EDIL3 TP53 PIGR SEZ6L2 NFIC FOLR1 GIMAP8 CHAD HCLS1 CCL19 FGFBP3 TSNAX MYOC RNASEH2A ARFIP1 DMD

Column: mmc1.xlsx-ST8-Unnamed_440
Genes (46): SPESP1 S100A14 SIGLEC10 TRIM25 DBNL FGD3 FOLR2 PLAU APOA1 ARID4B PCYT2 CTSO CD86 MIA MMP9 GBP1 DAB2 TNN ELAC1 DKK1 SORD KAZN MYL11 MVK GGT1 PHACTR2 VASH1 REEP4 PLEKHO1 ANGPTL7 CD48 BDNF NFASC PRSS8 CCND2 UBE2Z OPLAH TDRKH SRPK2 NGF CX3CL1 CCER2 CEP112 RASSF2 WFDC2 ENDOU

Column: mmc1.xlsx-ST8-Unnamed_441
Genes (46): NGF PLXNB3 EBAG9 MB AKT1S1 LYN RAB44 SCN4B VAV3 GIT1 EGFLAM SKAP1 SMAD3 INPP5D DXO RILPL2 PTPRS SSH3 CSF2RA CHGA ITGAV ADAMTS15 DLG4 SPOCK1 DENR CA4 ARL13B VWC2L SELP ACE2 YTHDF3 DECR1 GPC5 CD58 LCP1 ANPEP GDNF NCF2 SCARF2 SMTN GTPBP2 CLEC11A NCAM1 IL15 FAM13A MAP2

Column: mmc1.xlsx-ST8-Unnamed_442
Genes (48): PLCB2 SLC39A14 TIE1 VPS4B TNFRSF11B AMIGO2 SPON2 CTSC S100P C7 FAM171B LHPP COL9A1 CDH6 SERPINB1 LZTFL1 STK24 TNFRSF10C TIMP4 REG1B FOSB MRPL46 FGFBP2 MYL3 STX1B BACH1 EIF4E FCAMR SIGLEC1 LAYN CPXM1 INPP5D GALNT2 PARP1 KAZN SOST MRI1 DNPEP LILRB1 EIF2AK2 SNCG MED18 CD209 CCL20 COPB2 AZI2 CTSE FOXO1

Column: mmc1.xlsx-ST8-Unnamed_443
Genes (46): SEZ6L2 LEP SV2A AIF1 MYOM1 IL32 ICAM2 FDX1 INHBB CORO6 LTBP2 CPLX2 NOTCH2 SMNDC1 GLB1 USO1 CRADD TDRKH CD84 FOSB CASP10 MTHFSD CD200 HNMT HGS FBLN2 VMO1 PPP1R12B MRI1 ARHGEF10 GLRX PTPRF VCAM1 RILP RBFOX3 CLEC7A SH3BP1 LARP1 POMC NPTX1 TPR CEACAM1 KHK NEDD9 KITLG PDGFC

Column: mmc1.xlsx-ST8-Unnamed_444
Genes (48): PCSK7 TSPAN8 GGH TSNAX FKBP14 S100A14 NCF2 VCAN USP25 NT5C MSR1 HAVCR2 MTHFSD CXADR PRRT3 KRT8 MILR1 DSG3 RCC1 PSIP1 CNTN4 CXCL1 CEP170 CST6 MOCS2 ARID4B FAP ITPR1 TIPE2 ALDH1A1 CASP1 FCER2 HBEGF NGF PDCD1LG2 MYBPC2 VSIG10 FLT1 TYRO3 LAT2 LY75 PTK7 CD27 REG3G FGD3 ITGA2 NXPH3 ARFIP1

Column: mmc1.xlsx-ST8-Unnamed_445
Genes (48): SERPINE1 PPL PRUNE2 BAIAP2 CD83 PYDC1 ELAC1 MITD1 TSPAN8 ENPP2 TREM2 GCLM RBP7 NSFL1C SMAD3 TIMP3 DCTD GPC5 PTH1R TEF SATB1 INPP5D RGS10 GTPBP2 HSPA2 NID1 CDA LBP ABCA2 NTRK2 ANXA11 EPHA1 SYTL4 MEGF11 CORO6 SERPINA1 TANK AMOT OMD THBS4 PLCB2 ABHD14B GOT1 FBP1 VNN2 BAMBI SUSD1 DAB2

Column: mmc1.xlsx-ST8-Unnamed_446
Genes (49): MRPL24 NEDD9 SPOCK1 LYN DNMBP NFKBIE MAMDC4 CXCL6 LYVE1 TSNAX MMP3 PRSS53 BCR RGCC WFDC2 UBE2Z DCTD REEP4 TIE1 ANG LY96 SNCA SPINT1 DYNLT3 PPP1R12B HHEX CEACAM21 FUT8 PLAT IL4R OSBPL2 PEAR1 LHPP EDIL3 CEACAM1 MASP1 BID MED18 TRIM21 VWA1 EBAG9 CX3CL1 MRI1 TRIAP1 SIGLEC10 INPPL1 CTSH OSTN TK1

Column: mmc1.xlsx-ST8-Unnamed_447
Genes (49): HCLS1 MST1 CD274 FADD ADAM23 VAMP8 TGFA NFU1 CHGB SCG2 SCRIB EIF2AK2 DPEP2 SSH3 VPS53 MRI1 MYOM1 VASH1 PKD2 REPS1 C1QTNF6 GZMA NPTXR VSIG4 PTN MRPL46 NCF2 CEBPA CD6 C7 PSIP1 SERPINE2 SPON2 WNT9A SYT1 NID1 MTHFSD CA4 VCAM1 VEGFC EFNB2 SKAP2 VWF VSIG10 EDIL3 PMM2 FCER1A FAM171B ADAM9

Column: mmc1.xlsx-ST8-Unnamed_448
Genes (49): TNFRSF4 LILRB1 TP53 NFATC3 FRZB CRTAC1 FBP1 FBLN2 ANGPT2 PTPRZ1 MMP9 FOSB SDC1 AMOTL2 SERPINA1 NEO1 FXYD5 AMIGO2 METAP1D ECHDC3 RGS10 WFDC1 TANK ARHGEF1 MTHFSD MZB1 VSTM2L RTN4R SEMA7A SERPINA6 PPP1R12B SIT1 STK24 AXL PCSK7 RILP CLEC7A REEP4 KLRK1 OMD NCF2 LGALS4 ALDH2 NMT1 PPCDC THTPA PEAR1 FZD8 THBS4

Column: mmc1.xlsx-ST8-Unnamed_449
Genes (49): LTBP2 STAMBP LRRC37A2 YOD1 PTEN MOCS2 USO1 ADAM23 CALB2 TBC1D5 SNAP25 PRSS8 ARID4B ARSB ACE KLK6 LCN2 BCR ANGPTL2 ANGPT1 ITGAL PMM2 KRT5 SKAP1 MSLN HGS SPP1 SLAMF6 ADAMTS4 TANK SPINT2 SSH3 NGFR TEF NT5C NUDT16 CXCL17 CRIM1 PPP1R12B PSIP1 LMNB1 DCTD ROR1 RSPO3 PSTPIP2 KRT8 SCT SORD TEK

Column: mmc1.xlsx-ST8-Unnamed_450
Genes (48): ACRBP S100A3 ZHX2 OMD CD72 CDH3 CBS SERPINA1 TSNAX PVR VSTM1 ROBO1 PACS2 S100A4 EPHA4 SPINT2 TYMP MEGF11 GIT1 FABP3 PRUNE2 AKT3 CCL21 ANXA11 PODXL2 CELA3A OPLAH MIA CNP INHBB MYO9B SUOX STK24 AIF1 SERPINB9 LAG3 FABP4 TRIM21 SPRY2 REEP4 NINJ1 COMP GTPBP2 LILRB4 CCND2 TGFBR1 C7 LEO1

Column: mmc1.xlsx-ST8-Unnamed_451
Genes (49): CPVL TRAF3 B3GNT7 CORO1A STK11 CES1 UBE2Z SPINK2 PRUNE2 CLEC10A DMD DNER CEACAM21 CIT PMS1 TANK SLC27A4 CDHR1 SUGT1 SPRR3 PMM2 CLEC11A PXDNL FADD SUSD4 KAZN BLNK ADAM22 LHPP C1QTNF6 NXPH3 ACP5 NUCB2 GALNT10 TIPE2 CD79B SNX9 FGF12 SAMD9L ATG16L1 CD163 RILPL2 DCTD C4BPB CASP2 RP2 CYB5R2 NIT2 SORD

Column: mmc1.xlsx-ST8-Unnamed_452
Genes (49): CRYM CA4 PTPRK SPOCK1 TRIM58 EPHB4 DAPK2 AMN KLRB1 FOLR1 TIA1 EDIL3 IL18 AMOT SSH3 DDR1 ENPP2 WFIKKN1 LARP1 HAVCR2 TYRO3 EDA2R STXBP1 LRG1 USO1 CHGA FXYD5 REPS1 ICAM1 IL7 ITGB7 EFNB2 ACP6 METAP1D BLNK FSHB TRIM21 CASP2 NELL2 AIF1L DNMBP IL22RA1 CSF3 REEP4 CD27 MYOM1 SERPINB1 CA3 SEZ6L2

Column: mmc1.xlsx-ST8-Unnamed_453
Genes (49): FXYD5 LMOD1 NGFR ANGPTL7 VCAN ITGB7 SCARF1 CD276 C1QTNF6 MME COPB2 DDHD2 CPQ C7 DSC2 STK24 CD7 KRT19 DGKZ FRZB ARF6 DLL1 DPP6 ANPEP PPL CSF3R FCER1A GALNT7 SSH3 ITPA CSPG4 DKK1 TYRP1 PLA2G2A HSPA2 GALNT2 GPNMB L1CAM LY96 FZD8 NCF2 LARP1 OXCT1 SMPD1 BOC CASP7 TP53I3 PCSK7 AKR1B1

Column: mmc1.xlsx-ST8-Unnamed_454
Genes (49): HSD17B14 MYBPC1 ROR1 HS6ST1 CASP2 SIGLEC9 GDNF APOC1 IL32 FUOM LACTB2 PLXDC2 KLK11 CLEC7A AHNAK2 REG1B BACH1 FZD8 SLAMF8 TRAF3 CAMKK1 LPP ANXA4 PDGFB PLCB2 CTSC PLAT NMI NCF2 WFDC1 CDH2 FLT3LG TYMP STK24 GOLGA3 ITPA CSPG4 PDGFRA IFT20 ZNRF4 CRADD CST7 CD40 PIBF1 BCL2 OPLAH LRRC37A2 SMOC1 STC1

Column: mmc1.xlsx-ST8-Unnamed_455
Genes (48): PRUNE2 TRAF3 CHGA RASSF2 NEO1 MARCO SDC1 VCAN ADA FES FLT3LG CD22 NT5E SUSD2 INHBB PPP1R12B PLEKHO1 ARHGEF5 ENDOU MECR LAMA4 SCG3 NINJ1 ICAM2 PPCDC DKK1 PTEN FKBP14 RRM2B RILPL2 PLXNA4 CHGB CGREF1 NRGN GPC5 GLB1 DTNB CD40 CPA1 RARRES1 EP300 DPP4 F2R PIKFYVE SIGLEC1 LPP FXYD5 RIGI

Column: mmc1.xlsx-ST8-Unnamed_456
Genes (47): COPB2 ALDH1A1 PTPRM SETMAR PTEN LRPAP1 CNTN3 SGSH CEP85 ITPA PTPRN2 YES1 MYO9B SLIT2 TCOF1 RGS10 ENO3 CD209 CHAC2 S100A4 TNFSF14 TREH USO1 SCRIB MYL11 TNFRSF4 SUSD1 ACAN MMP3 COMP FMNL1 DIABLO S100A3 SERPINE2 AGT SEMA6C PFKFB2 IL33R IST1 GFAP CRNN SERPINB1 SNX9 PLIN1 SCRN1 C1QTNF5 GFRA3

Column: mmc1.xlsx-ST8-Unnamed_457
Genes (47): CD6 WFDC1 OCLN NCAM1 SCRIB S100A4 LPP CACNB3 KRT5 CPVL TNFSF13B DOK2 BCR KRT18 AHCY CRADD EFNB2 EDA2R MATN2 ZHX2 VCAN CNTNAP2 SEL1L CD72 TBC1D5 TK1 SNAP23 PYDC1 WFIKKN1 VIT CILP MPRIP NRCAM S100P PHACTR2 PADI2 IL17RA COL9A1 SRPK2 MED18 GGH CD27 CD109 TDRKH GP1BA AXIN1 SAMD9L

Column: mmc1.xlsx-ST8-Unnamed_458
Genes (48): MDK PTK7 TRIAP1 IL3RA SBSN ILKAP MYO9B STXBP1 PTEN MAN2B2 TRIM21 CELA3A TLR2 TANK CLIC5 CHAC2 CHRDL1 SNAP25 LIFR MRI1 SAMD9L ARL13B VASP FZD8 PRSS22 GPD1 CPLX2 SORCS2 ADAMTSL4 CGREF1 CST6 CRLF1 SLMAP FEN1 FKBP14 AKT3 BMP4 NFX1 PRKAB1 PTGR1 ADAMTSL2 DDR1 ENTPD5 ECM1 PRG2 HSPA2 CPQ THBS4

Column: mmc1.xlsx-ST8-Unnamed_459
Genes (48): IDUA RGS10 DMD UROD SELPLG FLT3LG HTRA2 PTN PSMD1 CDHR1 CD79B DAAM1 CCL27 IFNLR1 S100A4 GOLGA3 IL2RA MTHFSD CCL19 CDON TBC1D5 BOC JAM3 TLR4 CASP7 ZBTB16 TIMP4 KLRK1 FABP3 ELAC1 YTHDF3 L1CAM CYB5R2 PZP QPCT SORBS1 FADD KLK8 ACOX1 TNFSF13 POLR2F BACH1 PHACTR2 SPAG1 COL9A1 GLYR1 PBLD C1GALT1C1

Column: mmc1.xlsx-ST8-Unnamed_460
Genes (48): ATXN3 IL33R SAMD9L CEP170 GRP CIT ARL2BP MMP7 HSD17B14 AIF1L RNF149 METAP1D PIKFYVE TLR1 CST7 OGN C1QTNF6 ANXA10 PTH1R AZI2 NT5C SOX9 XCL1 SUOX TRIM21 TNFRSF19 CELA3A GBP1 CRLF1 CHM CPLX2 PDZD2 COL9A1 CEP112 FGL1 CSF3 SERPINB8 POF1B NFYA IL22RA1 GCHFR AHNAK2 PCDH7 GRK5 SIGLEC10 NFASC IPCEF1 EPHB6

Column: mmc1.xlsx-ST8-Unnamed_461
Genes (48): PILRA PLEKHO1 ITGB1BP1 CDHR1 CORO6 CYB5R2 GMFG CLEC14A DPP4 DLG4 PSRC1 CPPED1 FXYD5 C1QTNF6 AMOTL2 TP53I3 VNN2 PECR APOM IL15RA CD55 STXBP1 COL5A1 CLEC12A CPLX2 CXCL1 APBB1IP SSC5D FES NFKB1 BAIAP2 OMD FKBPL FADD CACYBP NGFR GNPDA2 IL15 DGCR6 CD58 ZBP1 MTUS1 PCSK9 TFF1 PTEN TF CST7 LYN

Column: mmc1.xlsx-ST8-Unnamed_462
Genes (49): FGFR2 CASP2 METAP1D GBA1 ACP5 PDCD1LG2 PLXNB3 RASSF2 CSF3 MAVS CLSTN2 PMM2 RNASEH2A ELAC1 KRT19 ARFIP1 ANGPT2 CXCL1 NOTCH2 OPLAH BID TNFRSF13C LIF SYTL4 CCL20 PAG1 GLRX CASP7 CFB OTUD6B ITPA FES SCARF1 CCL25 RABGAP1L FGL1 SNAP23 FGA SPINK1 SUSD2 SSC5D KHK CA4 TXNRD1 MRPL46 GALNT7 MERTK FGD3 NRCAM

Column: mmc1.xlsx-ST8-Unnamed_463
Genes (47): ACTN2 RAB27B SUSD5 IGSF21 ADAMTS15 SNAP23 MICALL2 NOTCH3 PLXDC2 EGFLAM DPP10 CD28 GPD1 OXCT1 LMNB1 PRTN3 ELAC1 CST7 BAMBI LPP GPRC5C CPB1 RILP GM2A RECK NGFR FAM13A CD300E NUCB2 RILPL2 DSC2 CCER2 CA12 REEP4 TJAP1 FXYD5 LRRC59 CD300LG C2orf69 NCS1 SERPINE2 IL7R CHMP6 SPTLC1 DKK1 SAMD9L LYN

Column: mmc1.xlsx-ST8-Unnamed_464
Genes (48): PLIN1 SEMA3G WFDC2 FES SERPINB1 IL15 TLR2 GSTA3 RSPO1 SLC27A4 CTRB1 MECR GGCT IMPACT ZBTB17 ITPA TBCC CAPG SNED1 MED18 LYN ROR1 CDH5 OPLAH ASPN CCL20 DAB2 CA14 F2R PPP1R14A ICAM2 MET AHCY NFATC1 VIT DNM3 CTSO BNIP2 ST6GAL1 FAM171B TREM2 TFF3 FAP STXBP1 CD28 DKK4 ALDH3A1 CDC26

Column: mmc1.xlsx-ST8-Unnamed_465
Genes (48): CNTN4 ARID4B INHBB AKT3 ZBTB16 LBP RAB2B TP53 MRPL46 LBR ANG NPL CD226 SELP SBSN BGLAP SLAMF8 ANGPTL1 MFAP5 CXCL3 RILPL2 PAK4 TLR2 PI16 SH3BP1 LPP PHACTR2 VASN NPTX1 CGA SMPD1 CD38 PTPRZ1 MRI1 AGR3 NACC1 FCRLB PPP1R9B SSH3 QSOX1 SEMA7A RNF41 GGT1 NUB1 EBAG9 CDH1 CDNF HAVCR2

Column: mmc1.xlsx-ST8-Unnamed_466
Genes (49): CASP7 SERPINB1 ATXN3 RAB11FIP3 TOR1AIP1 LRG1 DHRS4L2 C1GALT1C1 RAPGEF2 RRM2 ACE RILP PRG2 INPP1 RAD23B CHAD MMP3 EPHA1 XG SNCA FMNL1 SNED1 KRT5 SEMA6C RRM2B FABP5 MTHFSD TFPI2 CD36 MDGA1 PAG1 PKN3 CDH3 OSMR DDR1 STK24 ZBTB16 ARL13B ITGA11 SNAP23 HEPH ERN1 NXPH3 EIF2AK2 VIT PEAR1 ITGBL1 EPHB6 CDH6

Column: mmc1.xlsx-ST8-Unnamed_467
Genes (48): RSPO1 PSMD1 TLR2 USO1 SIL1 GSR TGFB2 FOXJ3 BACH1 CEP85 HBEGF TSC22D1 FUT8 RILP HSPA2 IL32 ANGPTL1 ATXN3 TLR3 TGFBR1 IL18 ARID4B RP2 ENPP2 EIF4E MYO9B OMD TNC CETN3 PI3 PODXL FLRT2 CDH2 TYRO3 ICAM2 HNMT SMPD1 ANKMY2 RTN4R KRT18 GIMAP8 HMOX1 ADAMTSL2 CIT LUZP2 ECM1 GMFG PLA2G15

Column: mmc1.xlsx-ST8-Unnamed_468
Genes (48): CD83 ARL13B CES1 SLMAP DMD FBLN2 ARID4B YOD1 BCL2L11 ADAM23 TF CPA2 GMFG LIF GIMAP7 KDR OSM CST7 ZBTB16 KRT5 PRKAR2A IL5RA NFATC3 VCAN MAMDC2 PHACTR2 TLR4 EPS8L2 GPC5 PMM2 FOSB TIMP4 PTK7 CDC42BPB PLAT PARP1 TYMP TRIM58 ITIH4 TMPRSS11D ACP6 GTPBP2 CD86 KLRK1 GFRA3 PRCP ACE2 NGF

Column: mmc1.xlsx-ST8-Unnamed_469
Genes (48): SFRP1 TCN2 TNFRSF11B CHMP1A CBS LHPP CD8A EFNA1 HGS SPINK1 ANXA11 BACH1 VPS53 LIF STAM MB POF1B CD48 HRC VSNL1 NUDT16 DGCR6 IQGAP2 ACRBP CLEC12A IL22RA1 SATB1 FES CHGB MYL3 TNIP1 CHAC2 REEP4 CACYBP ATXN3 SEMA6C SDC1 DTNB CALB2 MZT1 IST1 INPP5D S100P SUOX LGALS4 GTPBP2 NEDD9 LY6D

Column: mmc1.xlsx-ST8-Unnamed_470
Genes (49): RAB27B MYOM1 PACS2 CHAC2 ANG SERPINA1 TRIM24 CHGA FXN LEP STC2 CD200 COL9A1 LHPP TDO2 DMD OSCAR CD2AP TARBP2 COMP PGF CD209 CXCL6 FGFR2 IGSF9 TSNAX CD274 CYB5R2 CNST CALCOCO2 CD6 AREG CSF1R BNIP2 ACE2 BDNF MME RBFOX3 GBA1 MINK1 USP28 PCSK7 TP53I3 CD14 FGF12 EFNB2 SLC27A4 MED18 PRRT3

Column: mmc1.xlsx-ST8-Unnamed_471
Genes (49): PHYKPL CDKN1A CPLX2 VSIG10L EFHD1 DHRS4L2 CRADD LGALS8 FZD8 PCSK7 SELPLG TK1 POMC TNFRSF4 C1QTNF1 FGFBP2 NTF3 FAP SPOCK1 FGR CFP GFAP FGL1 SUSD5 EHBP1 CTF1 SIGLEC9 CHI3L1 PTPRN2 PFKFB2 CST6 BAMBI NEDD9 VASH1 KLRK1 GBP1 RASSF2 MRI1 CTBS SSH3 CD69 MYOM1 FABP1 PPP3R1 TEF DAPK2 GMFG GPC5 SCG2

Column: mmc1.xlsx-ST8-Unnamed_472
Genes (49): MUC13 WFDC2 CXCL1 EPHB4 PRSS8 NTRK2 UNC5D C4BPB RAB2B LTBP2 TCN2 HS1BP3 OXCT1 HGF C7 TP53I3 PDCD1 UBE2Z DDHD2 TNIP1 TYMP TREM2 BNIP2 CD34 SKAP1 LIF SNAP25 VSIG10 AGT FKBP14 IGSF21 IST1 DCTD GALNT7 GSTA3 TLR1 PCSK7 EDA2R B3GNT7 STK24 MTHFSD IL1R2 DNAJC6 GOLGA3 LYN RCC1 DBNL NRCAM ARB2A

Column: mmc1.xlsx-ST8-Unnamed_473
Genes (49): LAIR1 LPCAT2 THBD VPS53 MDK ACADSB VSIG10L AKAP12 SUOX ADAM8 CHGA RGS10 TYMP AIF1 SPINT1 FKBP7 TXNDC15 DLL1 PTH1R C1QA NT5C DBN1 FAS RTN4R THPO AMIGO2 MRPL46 EDIL3 PPP1R14A VNN2 DENR APOM ERI1 PLXNB3 FBP1 ANGPTL2 ELAC1 MED18 PIKFYVE TRAF3 GPR37 SELP MSRA NXPH3 TLR2 BCL2 IL17D CSF1R HMGCL

Column: mmc1.xlsx-ST8-Unnamed_474
Genes (49): CIAPIN1 IL34 RASSF2 PRSS27 TNFRSF10A RAB11FIP3 COPB2 DGKA LYN PAMR1 MRI1 GNLY NT5E CST5 PTK7 PEAR1 FLI1 CYB5R2 TNFSF13B SERPINA1 C1QTNF1 LYVE1 ITGAL CD300LG FLT4 PTEN BNIP2 BID ENPP2 GDF15 SIRPA FOXO1 VCAN DHRS4L2 HGF OMD LRCH4 FOS GIT1 ROBO1 VNN1 TIPE2 ZBTB16 HIP1R CALCOCO2 FKBP14 RNF41 LRIG3 UBE2Z

Column: mmc1.xlsx-ST8-Unnamed_475
Genes (49): SEMA3G IPCEF1 IL1B HMOX1 EFNB2 CD34 GPRC5C CD72 SELP KEL THBS2 MRPL46 SUSD4 POF1B PMM2 OGN PRAP1 SORD KAZN RILP TFF3 CTSH PRUNE2 KITLG MTHFSD SLAMF1 HMCN2 GIMAP7 IFNLR1 NPL CHGA C1QA CHCHD6 SLMAP LMNB1 CCL27 ERBB2 CCL17 S100A4 CETN2 EIF4EBP1 ACY1 CRADD SNED1 CAPG EPHB4 CNTN3 GALNT3 CD69

Column: mmc1.xlsx-ST8-Unnamed_476
Genes (49): NT5C NFKB1 LARP1 VWF EP300 GOLGA3 GCC1 SPINT1 ISM1 IL12RB1 IL6R FCN1 ADAM22 NBN SAMD9L DNMBP RGS10 USP28 AAMDC STAM CD248 GMFG COPB2 ITGB2 SPRR3 TSC22D1 CMIP TP53 CDH15 DRC8 RAD23B DHRS4L2 SNRPB2 IGSF3 MAD1L1 COL5A1 ERN1 CLEC1A TNIP1 SCARA5 CD84 SERPINB9 TNFRSF11A SPOCK1 HAVCR2 REEP4 OPLAH LAT2 FKBP14

Column: mmc1.xlsx-ST8-Unnamed_477
Genes (49): ECHDC3 ACE PKD2 DNAJC6 STXBP1 SETMAR SH2D1A OMD CALCOCO2 TYRO3 DLL1 RILPL2 LAT MAPK13 VSIG4 RGS10 C7 TARBP2 ASGR1 SMAD1 MITD1 SEMA7A SSH3 HMOX1 RILP CPPED1 PLXNB3 ANPEP ARID4B PIKFYVE LY9 DTYMK TACSTD2 NID2 CDH6 ASPN CCER2 CNTN2 EFHD1 PIGR DDAH1 PCDH1 FLT4 ENTPD2 CRADD LGALS4 NCF2 BCR SYT1

Column: mmc1.xlsx-ST8-Unnamed_478
Genes (48): ARID4B THBS2 OSTN LDLRAP1 CLEC7A POLR2F HS3ST3B1 SEMA3G FNDC1 TNIP1 FKBP7 DNPEP CCDC80 TDP1 CLEC11A PLCB2 CASP7 SPINT2 PNMA1 FOXJ3 PCDH12 KRT18 FKBP14 STK24 FGFBP2 SERPINB1 CRYBB1 PI3 NPTXR PDGFRA LRG1 PTEN TF CMIP SPP1 CHAD VPS37A LHPP TREH ADM EPHA1 TNFRSF10A PIK3AP1 ANGPT2 CCT5 F11R AXL CDH1

Column: mmc1.xlsx-ST8-Unnamed_479
Genes (49): PTK7 USO1 EFNA4 SCRN1 CD83 DYNLT1 DNAJC6 C1QA SDC1 LEP SPINK1 WNT9A PPP1R12B RGS10 CPVL KRT5 VWA1 CXADR LTB MYOM1 CST7 CALCOCO2 GTPBP2 CNTN4 L1CAM MATN2 LCN2 CNPY4 CRLF1 SERPINB8 CDKN1A ERI1 CELA3A CES1 IL32 RABGAP1L GIMAP8 FLI1 CD5L CRELD2 MARCO TDRKH CAMKK1 CHI3L1 SIRT2 SMOC1 FCGR2A PMM2 ARSB

Column: mmc1.xlsx-ST8-Unnamed_480
Genes (48): CLEC1A FDX1 BACH1 S100A3 GOT1 C1QTNF1 BMP6 STC2 DMD IL1R1 TDO2 LHPP ARB2A PRUNE2 FES ITPR1 FABP4 REEP4 PTPN1 SKAP2 GCC1 PF4 IL1RN PAK4 TNFRSF17 SPON2 LEO1 MIA VCAN CD248 IGSF21 CACNB3 F2R CCT5 VSNL1 IQGAP2 AHNAK2 TEK COMT FKBP7 DTX3 PRAP1 FADD SAMD9L GIGYF2 APOL1 CHRDL1 DNAJC6

Column: mmc1.xlsx-ST8-Unnamed_481
Genes (47): SGSH GFRA2 SPINK5 HMGCL CEP170 SERPINE1 B3GNT7 MASP1 EDN1 CCDC80 IDUA ENDOU IL17D NTRK3 LAT KRT5 TBCA SOD3 MYOM1 IDO1 DAAM1 ANXA11 DDAH1 METAP1D NEDD9 MATN2 CELA3A STX4 WFDC2 PHYKPL SERPINI1 PTGR1 SSH3 SNAP23 GFAP ERBB3 LRRC25 SLAMF7 THTPA SCRIB FBLN2 LMOD1 HHEX TEF STXBP1 SMAD2 FLI1

Column: mmc1.xlsx-ST8-Unnamed_482
Genes (48): AXL DTNB TBCC OPLAH CDCP1 ITGAL STC1 UBE2Z HS6ST1 SNCG GIPC2 SMOC2 TNXB NRCAM NGFR LTB PRSS53 MAN2B2 APOA1 TNFSF14 STK24 VAMP8 ZHX2 AGR3 AK1 CSPG4 IGF1R CCL8 GSTA3 F12 IL34 FADD EFNB2 CSF3 CDA BIRC2 SCN4B ZFYVE19 SCGN FAM13A SEMA4D CORO6 GCC1 CASP7 TANK MATN2 MFAP5 PCSK7

Column: mmc1.xlsx-ST8-Unnamed_483
Genes (48): PSIP1 CMIP IGFBP3 CD274 ADAM9 LAT COMP THPO RILPL2 PLA2G15 CNP TLR2 OPLAH USP25 SELP PLIN1 CBS PKD2 CAPG S100P CETN3 IL3RA SEMA3F FAM3B LRP11 AIF1L LCN2 VPS53 CD2AP IPCEF1 METAP1D LZTFL1 FGD3 GZMA CRHBP TYMP ADAMTSL4 FZD8 GPR37 USO1 MME CTSS TBC1D5 DKK1 NPTXR PTPN1 DRG2 RAB44

Column: mmc1.xlsx-ST8-Unnamed_484
Genes (48): NFKB1 AMIGO2 PTPRN2 ZBTB16 CRADD NGFR MANSC1 DNAJB14 PPL GOLGA3 COL15A1 ACY1 VCAN LDLRAP1 SERPINB1 DAPK2 CCL2 TNFRSF21 GPC5 SORD WFDC12 CTSC JAM3 BTD ITGAL CD40 IL18 NACC1 ENO2 TRIM21 SOD3 GPD1 RILPL2 SPINT1 CORO1A CLEC10A SH3BP1 CHM NPTX2 VASN SIGLEC9 PTN MIA TACSTD2 LEFTY2 WFDC1 UBE2Z EPHA2

Column: mmc1.xlsx-ST8-Unnamed_485
Genes (48): FKBP7 BIRC2 TFRC CANT1 PRKAR2A C1RL CST7 FUT8 APOL1 IL1B SCARF2 TNFRSF21 CELSR2 UROD ITGAM CD200 NT5E LTB TDRKH ISM1 ADAM8 CD7 ATXN3 MRI1 ICAM2 BCAT1 PIKFYVE LACTB2 PRRT3 SERPINB1 RBPMS2 FKBPL VIT OPLAH ANXA11 APOH PRUNE2 PCDH7 NXPH1 NUDT5 LYVE1 CD109 PTPRF CES2 DGKZ TLR1 CHGA CCER2

Column: mmc1.xlsx-ST8-Unnamed_486
Genes (49): MYOC DNPEP SIGLEC1 ICAM3 GALNT10 HEPH RGS10 FXN COPB2 TWF2 C1QTNF6 FLT4 TNFRSF19 RILPL2 SERPINA3 KRT19 PACS2 ALDH5A1 PODXL2 C1QTNF5 VSIG2 PPP1CC ENDOU RELT DNPH1 CST6 ICA1 GSTA1 HIP1R SMPD1 PTEN LRRC25 MAPK13 DNMBP VSIG4 PTPN1 ALDH1A1 FLI1 MTHFSD CXCL5 BCL2 SCARF1 SUSD1 CXCL10 CELSR2 FZD8 AKR1C4 TPPP3 EPHB6

Column: mmc1.xlsx-ST8-Unnamed_487
Genes (48): AOC3 ORM1 ACHE DYNLT1 THBS2 PTPN1 CILP LGALS4 BCL2L11 OGN NMI SPTLC1 ARL13B RETN ENTPD2 SOD3 GMFG SNCG ALCAM CD244 ERN1 PBLD OMD CLSTN2 ADAMTSL2 TK1 TINAGL1 CRADD GCC1 FES LRPAP1 APOC1 SSC5D DNAJC9 SPRR3 S100A4 CASP2 GOLGA3 PTK7 STK11 TNFRSF19 TF IL33R F12 LATS1 PTRHD1 APOE SERPINB1

Column: mmc1.xlsx-ST8-Unnamed_488
Genes (48): DRG2 HAVCR2 SOD3 LGALS9 LAT PIKFYVE GNLY BCR LCN2 CD209 NRGN F11R ITGB7 CD38 RNASE4 CCL21 CD300LF FKBP14 LRG1 SCRN1 BACH1 DPP6 FDX1 SMPD1 TXNRD1 ITIH4 DPEP2 MINK1 RSPO3 GAS2 SEMA6C KLK7 SORBS1 USP28 GUCA2A MZT1 ANXA3 TINAGL1 FXYD5 BIRC2 PMM2 S100P SAMD9L TYRO3 TOP2B CEACAM1 CDH6 IGFBP3

Column: mmc1.xlsx-ST8-Unnamed_489
Genes (49): GSTA1 LMNB1 THBS4 LDLRAP1 CSF3 HS3ST3B1 VSIG10L BMP6 QPCT REEP4 DRG2 STXBP1 DNAJC21 FMNL1 FABP4 GATA3 BIRC2 TRIAP1 BAMBI CLEC4D FGR CACNB3 BCHE CHI3L1 RAB2B RTN4IP1 SELPLG DGKA IL2RA RBPMS2 WFDC12 CPA4 CEP170 CFB OSCAR LILRA5 PLA2G2A MEGF9 RFC4 RGS10 BDNF CCDC134 LRRC25 CLEC10A CELA3A ARL13B NTRK3 ANPEP PTEN

Column: mmc1.xlsx-ST8-Unnamed_490
Genes (48): IL17RA PAG1 S100A4 LILRB5 NPTX2 CTHRC1 YES1 BNIP2 CDH5 EHBP1 VTI1A SNAP23 CSF3 LIPF SLC27A4 SCGN BCR FCRL5 EVI5 ADAMTS4 BACH1 MASP1 ITGA2 RET FGD3 CAMKK1 TWF2 RGMA SERPINF2 CD200 HS1BP3 NOTCH1 B3GNT7 FADD IL17D LRIG1 ERMAP DNM3 EPHA1 FCRL2 CSF1 NFASC ITGAM ITPA CASP7 PTK7 SNCG LMOD1

Column: mmc1.xlsx-ST8-Unnamed_491
Genes (49): CXCL13 GPC5 CD274 RBPMS2 IDUA USP25 NPTX2 WFDC2 LAG3 FCGR2A DHRS4L2 NAMPT SOD3 TNFSF13B IL7R VWA1 XG F10 LAMA4 CD79B MSRA SOX9 NCS1 KHK KLRK1 CST7 SEZ6L2 AXIN1 ITGAM KEL SSH3 ACHE ADAMTS15 SAMD9L CORO6 BAIAP2 PECR LCAT CST6 CCT5 ITGAL ENDOU TBCC BLNK ING1 SPP1 IL15 LPP SLITRK1

Column: mmc1.xlsx-ST8-Unnamed_492
Genes (46): KLRB1 SIRPA NOS3 RNASEH2A CCL2 AIF1 SNAP25 IST1 NEXN GFRA3 TJAP1 DNAJC9 CD300E SCN4B EPS8L2 CPM TRAF3 PTH HMOX1 ANGPTL7 FAM20A FBLN2 ICAM2 RBKS ANXA3 FADD CAPG NFKBIE AMN STXBP1 TNFSF10 LY6D PBLD RBPMS2 FES MYO9B INPP1 APBB1IP CX3CL1 FABP5 RILPL2 FGD3 MERTK PAG1 ACHE BMP4

Column: mmc1.xlsx-ST8-Unnamed_493
Genes (48): CCL19 METAP1D MED18 TLR2 EGFLAM ASS1 PTH1R PXDNL COL5A1 MRI1 CA4 PTPRN2 EVI5 DNAJC21 TNXB VCAN DTNB SRPK2 RECK F10 ICAM2 ANXA3 S100P TNIP1 SEZ6 TGFBR1 AMIGO2 REG4 SIGLEC1 RP2 AP1G2 SMPD1 CASP7 SCARA5 GPC5 ACHE CCL13 SPESP1 SNAP23 VIT FUT8 SEMA4C SMTN TACSTD2 TGFA RBP7 TNFRSF11B KLKB1

Column: mmc1.xlsx-ST8-Unnamed_494
Genes (47): CTHRC1 MTHFSD NGFR CEACAM1 PLXNB3 MRI1 CDNF HHEX BCL2L11 TYRP1 SMAD1 PRSS8 STX1B PLA2G2A CST7 ATOX1 FAP GGH DNAJC21 ATXN3 CD28 VASP CEP112 TGFBR3 ZFYVE19 PACS2 FCGR2B IL6 BOC INHBB CST6 ERBB3 TDRKH NPL EFNA1 COMP CLIC5 FAM171B IQGAP2 MIF VNN1 TJAP1 CILP ANXA11 IST1 ANXA3 NPTX2

Column: mmc1.xlsx-ST8-Unnamed_495
Genes (48): CES3 CD276 NT5C DLG4 NTRK2 ASPSCR1 CRNN MYCBP2 SORCS2 COL6A3 PLXDC2 TLR2 GALNT10 CD302 MAP2 LTBP2 F3 TGFA HEPH A1BG CEP170 NELL2 FES DNAJC21 ITGBL1 PKD2 DRC8 STK11 SEMA6C RBPMS2 VNN1 ZBTB17 BRSK2 CD36 PI16 IL2RA TMEM106A GMFG CALCOCO2 MTHFSD LIPF OPLAH CACYBP EPHA4 MED18 LBR FAM13A TXNRD1

Column: mmc1.xlsx-ST8-Unnamed_496
Genes (47): NT5C SUSD2 IMPACT MGLL GIGYF2 ANG FABP3 KLRK1 PVR FTCD SNED1 EFNA1 SPINK5 TFF2 MRI1 CD6 RNASET2 ACHE DPP6 FST CPPED1 CORO6 CXCL1 RILPL2 CD79B CD69 MZT1 TPR REEP4 FAM20A S100A4 PRRT3 CASP10 CPA4 IL15RA GFRA1 CBLN4 NAMPT PI3 SIL1 MYL3 ERN1 CD163 LYVE1 LIPF ZBTB16 PFKFB2

Column: mmc1.xlsx-ST8-Unnamed_497
Genes (47): FGR NCAM1 OSMR COL6A3 SNAP25 QPCT NXPH3 BLOC1S3 PTPRM SSH3 PAFAH2 NEXN SUSD1 CMIP DNM3 IL18 RNF5 F2R VWF PRTG ANXA3 SAMD9L PKD1 ADAMTS4 KLRK1 SERPINB1 EGFR NAMPT GFRA3 CDHR5 CHI3L1 PNMA1 APBB1IP MAN2B2 OMD CANT1 ELAC1 TYRO3 MTHFSD FGD3 LZTFL1 SNAP23 ATXN3 OGN AREG ANGPTL1 OLR1

Column: mmc1.xlsx-ST8-Unnamed_498
Genes (48): PTPRS FOLR1 SPP1 NEXN CD200 CA4 NFASC LYN NUCB2 STK24 PRKAB1 HS1BP3 SMPD1 DNAJC6 TFPI SIAE GMFG SMTN ENOX2 CD27 RELT TK1 CFP HS3ST3B1 IL31RA CYB5R2 S100A16 IL7R PNLIP SYTL4 ENAH RTN4R CDCP1 IGSF21 PCYT2 REEP4 SEMA7A NT5C SDC1 CNTN3 TJAP1 ACOX1 TNFRSF13C SH3BP1 SIGLEC10 DNAJC21 STXBP1 VSIG10L

Column: mmc1.xlsx-ST8-Unnamed_499
Genes (48): HSPA2 HRC AMFR AIF1L MZT1 ANPEP APBB1IP STX1B LY6D OMD TREM2 MMP3 GBP1 AKR1B10 XCL1 TFPI2 TRAF3 ITGAL FOLR1 CA14 ARL13B PBLD TLR2 MSRA MRI1 MET ACAN HGF POMC FKBP7 CD28 VSIG4 FGFR4 SSH3 CD83 S100A14 PCYT2 TXNDC9 FABP5 SMTN SPP1 LIPF IL1R2 EGFR SLC39A14 DPEP2 MYOC LILRB1

Column: mmc1.xlsx-ST8-Unnamed_500
Genes (48): RCC1 SNCA GBP1 ACVRL1 INHBB FLI1 RBFOX3 ZBTB16 SIRPA SMTN ACE2 CASP7 PI16 COL5A1 REEP4 CES1 SMAD3 ZBP1 FKBPL VSIG10L ARFIP1 EPHA1 PAMR1 AP3B1 STX1B MASP1 STK24 PTH1R PLAT BACH1 VCAN IL1R2 CA4 TMEM106A CAPG BNIP2 TXNDC15 TGFBR1 PPP1R9B CD86 SSC5D MTHFSD LAIR1 MYCBP2 VEGFC ZHX2 MME CXCL17

Column: mmc1.xlsx-ST8-Unnamed_501
Genes (48): GHR NID1 COL5A1 USO1 STX1B BNIP2 JAM3 COMT FGF12 CHGB ANXA11 CASP10 SLC27A4 CETN3 SRPK2 NT5C TXNRD1 INHBB ATXN3 TIE1 ENAH CD274 NTRK2 CEP170 PLXNB3 ECHDC3 RSPO3 IL6 TAX1BP1 FGFBP2 SCRG1 QSOX1 VAMP8 KRT19 RAB11FIP3 C2orf69 ORM1 PRTN3 RARRES1 DGKA SPINK5 ADAMTSL5 VWA1 HBEGF GCC1 MB NEXN MMP7

Column: mmc1.xlsx-ST8-Unnamed_502
Genes (48): SSH3 SFRP4 FABP4 PRSS8 PCDH7 OLR1 LAT CHM DTNB PLXNB3 FXN TACSTD2 RNASE4 ADAMTSL5 GPC5 PTPRC VCAN PEAR1 SPINK5 RAD23B BID CBLN4 VASP CBS RRM2 CST5 VCAM1 RETN ITGBL1 C1QA MMP7 TFPI2 CASP10 EFNB2 MME DAB2 LAG3 CPXM2 VSTM2L CXCL3 PMM2 NOTCH3 EFHD1 PCYT2 SATB1 DPT AGT PDGFC

Column: mmc1.xlsx-ST8-Unnamed_503
Genes (45): APOM FZD8 STK24 IST1 GPRC5C AOC3 CSF1R BLOC1S3 LDLRAP1 SLITRK2 SLC27A4 PLXDC2 ACP5 GGCT CD109 RSPO1 ANXA11 SFRP4 ASPSCR1 PNLIP DECR1 CTSE IL6R AIFM1 IGSF3 ADAM8 CD93 CALB2 FLRT2 MEGF9 CASP10 ERBB2 JAM2 RILP CEBPA CD163 PLA2G2A CST7 KLK6 ACRBP ECM1 DHRS4L2 GMFG RARRES1 SUSD4

Column: mmc1.xlsx-ST8-Unnamed_504
Genes (45): PRSS22 S100A14 PNLIP NUMB AMN PILRA CLEC4M STK24 GOLGA3 CD226 CPB1 GAS2 PTPRK DFFA HIP1R LMOD1 C1QTNF1 DNPH1 VWF ROBO1 SEMA3G CDCP1 CPPED1 FGFR2 SCARA5 FLT1 NHERF2 DPT NRP2 ARID4B MED18 PLXDC2 CLMP ARHGEF1 ATG16L1 LTB HMOX1 IGFBPL1 EIF2AK2 MZT1 PTPRM ART3 PIGR USO1 EFNB2

Column: mmc1.xlsx-ST8-Unnamed_505
Genes (46): VCAN PAFAH2 LAMA4 CCL27 FZD8 SCARF1 CD34 MTIF3 FGFR2 AAMDC MRI1 RAB27B CD27 PPL SMAD3 PNLIP DMD ADAMTS16 SELPLG CPA1 SCARA5 TNIP1 FES SIGLEC8 CCDC134 SMOC1 KRT8 CHAD S100A14 GTPBP2 DRC8 DAPK2 SEMA3G MDK GGT5 EIF4E TP53 SNX5 ASGR1 ICAM3 HRC IGSF3 TRAF3 OGN SEMA7A PPP1CC

Column: mmc1.xlsx-ST8-Unnamed_506
Genes (45): SMAD3 CD300A FABP6 CCL21 PROS1 VSIG10L TIE1 FABP5 SNCA MEGF11 REG1A LAYN NAA10 TNFRSF4 ANXA11 CD48 DDHD2 EFNA4 TPK1 TFRC MARCO CD300E KLK11 SUSD2 S100A14 F2R APOC1 LHPP HSPA2 FOSB GIMAP8 CDA DYNLT3 PIKFYVE VMO1 APOL1 USO1 MME TIGIT GOLGA3 MTHFSD ZFYVE19 CCND2 FCN1 PTPN1

Column: mmc1.xlsx-ST8-Unnamed_507
Genes (44): LACTB2 TP53I3 RNF43 TIE1 PTEN MTDH SETMAR FAM3B CLIC5 CTSO GALNT2 VCAM1 MMP3 MVK VCAN VIT ANGPTL2 PKD1 VAMP8 ERBB3 F2R MYOM1 PIKFYVE MAP2 ACE2 RARRES1 CALCOCO2 FCN2 NCAM1 VSIG2 MUC13 CD69 ASGR1 TGFBR1 BNIP2 EFNB2 ADA PLA2G7 NT5C HGS HCLS1 TBCC SMOC1 IL1RN

Column: mmc1.xlsx-ST8-Unnamed_508
Genes (42): SOD3 CMIP CCDC80 NMNAT1 BLNK PTEN CDNF FGFBP3 CD300LG ENO3 TSNAX VEGFC CCL20 BCL2 C1QA ARHGEF1 CEACAM21 RABGAP1L VSTM2L ADM FZD8 TLR2 DXO IL32 AGT MYH9 INPP5D CD93 OMD CST6 DNAJC6 SPINT1 CGREF1 FGFBP2 MMP9 AIFM1 HAVCR2 VCAM1 SMAD5 PCSK7 ENTPD2 CES1

Column: mmc1.xlsx-ST8-Unnamed_509
Genes (45): VASH1 DHRS4L2 CX3CL1 F11R ATG16L1 PLAUR CD72 TEF RCC1 IL1R1 ADAM22 KRT5 BIRC2 ANPEP CSPG4 AKAP12 FLT4 CRNN PARP1 CNTN3 FGFR2 PTH1R TCN2 ARHGEF1 PTPRB RRM2 ZBTB16 FOLR2 FKBP7 GOLGA3 SEMA3F AIFM1 CA12 SKAP1 PMM2 DNAJC6 ITPR1 MTDH HEPH MATN2 ECM1 CD109 PPP1R12A S100A4 SGSH

Column: mmc1.xlsx-ST8-Unnamed_510
Genes (43): ASPN MEGF11 TFF3 RNASET2 TNFSF14 SAMD9L VNN2 AIF1 REEP4 BMP6 ARHGEF1 NOS2 FXN EPHA1 TTF2 CCL27 TGFB2 GFRA1 THBS2 FCRL1 IL6 FCRL3 BCL2L15 CDH1 CXCL5 NAGK SERPINB8 FAM171B PIKFYVE FLI1 ALDH2 KLK8 CSF1R MTUS1 PENK CHRDL1 DDHD2 GGT5 SPTLC1 THPO HGFAC EIF4EBP1 HMOX1

Column: mmc1.xlsx-ST8-Unnamed_511
Genes (44): RELT DNAJC9 TTF2 TNFRSF4 CBLN4 LACTB2 REG1A LTBP2 SERPINA1 STXBP1 GCC1 C19orf12 TNIP1 QPCT SLC39A5 TIPE2 DMD DCTD MANSC1 SMOC2 PTEN ERMAP SSC5D CD40 VWA1 PALM ANGPTL4 CD8A SLC27A4 SWAP70 TYMP DKK3 LEFTY2 EP300 HHEX GMFG NELL2 CPB1 CTSS MTDH SBSN GOLGA3 TXLNA WNT9A

Column: mmc1.xlsx-ST8-Unnamed_512
Genes (46): S100A4 SEMA3F CTRB1 DPP4 TPK1 UBE2Z TFRC SEMA4C TNFRSF21 LAT ACP5 AKR1B10 LRRC38 VSIG2 CDH1 NMNAT1 CASP7 GPRC5C HRC RBP7 NXPH3 NFASC SSH3 SMOC2 FRZB SMNDC1 CDA TXLNA SORD CALCOCO2 HPGDS NT5E DRG2 CHAD HYAL1 AMOT PMS1 DMD ACVRL1 MTIF3 GIT1 LIF DDAH1 NOS2 MFAP5 MAGED1

Column: mmc1.xlsx-ST8-Unnamed_513
Genes (46): PTP4A3 SWAP70 AKAP12 GZMA IL3RA CRHBP GIMAP8 SAMD9L CST7 ANGPTL2 EVI5 TP53I3 SCLY IL4R LAMA4 ENPP2 AXL RASSF2 STK24 PIKFYVE GFRA1 NRCAM FAM3B SHMT1 DRAXIN KRT18 SPON2 PMS1 NID2 LDLRAP1 SPOCK1 PI3 PTRHD1 MCTS1 DNAJC6 VPS53 TP53 FRZB FGA CLMP KAZN PPP1R12A BGLAP CTSH ENTPD2 TCTN3

Column: mmc1.xlsx-ST8-Unnamed_514
Genes (45): DTNB PSAPL1 LY6D RASSF2 TNFRSF8 EIF4EBP1 QDPR STXBP1 TLR1 CD300LG PODXL FES CETN3 F11R RABGAP1L LTB CELSR2 COPB2 S100A12 SPINT1 PTK7 SGSH NINJ1 PLIN1 REPS1 FKBP7 C1RL COL15A1 MVK PPP1R12A SPP1 SNX9 ACE TRAF3 LCN2 ANGPTL3 C1QTNF5 GIMAP7 NPTX2 NBN PLAU MFAP5 TCN1 NEB NCF2

Column: mmc1.xlsx-ST8-Unnamed_515
Genes (45): C7 CD72 GPD1 TINAGL1 RAB2B NGF PDAP1 CCND2 FLI1 TNXB WFIKKN1 FOLR2 SDC1 FKBP14 SCRN1 C1QA RBFOX3 CASP7 MZB1 WNT9A L1CAM RELT CD300E TIMP4 COMP PPCDC TTF2 USO1 LIFR MIA CDH3 PTPN1 SGSH CD109 SHMT1 PMS1 LMNB1 PPP1CC CHM DSCAM BGLAP RBPMS2 C1RL LRRC38 FABP5

Column: mmc1.xlsx-ST8-Unnamed_516
Genes (45): C1QTNF9 PTRHD1 CLEC7A INPP5D VCAN HEPH SERPINB8 CHM PLCB2 PTPN1 ASPN IL6 SERPINA3 CCL22 SLAMF6 RNF43 DCTN1 SNAP23 RGS10 GCC1 SNX9 BCAM PPP1R12A IL15RA TWF2 CACNB3 FCAR CLEC11A METAP2 NTRK2 SCARF2 LEP BCHE ACVRL1 MDK KRT18 TXLNA LYVE1 CASP7 ARF6 TEK DKK4 SFRP1 MAN2B2 IL18

Column: mmc1.xlsx-ST8-Unnamed_517
Genes (45): REPS1 NFX1 SUSD5 NCS1 ANGPTL4 PPP1R12B BIRC2 ANXA11 SPESP1 DPP4 MINK1 LAT SOD3 PHYKPL PTK7 ACHE S100A12 PKD2 CD7 MOCS2 CST7 PTPRC GALNT2 C2 RARRES1 IGFBP3 SERPINB9 GGT1 RECK CLEC4G TLR2 ARF6 RNASE4 VSIG2 LCN2 SELP RNASET2 CHM NEDD9 ACOX1 BMP6 DHRS4L2 DNER CMC1 APOE

Column: mmc1.xlsx-ST8-Unnamed_518
Genes (45): ISM1 RNASE3 LETM1 DNAJB14 TXLNA CD86 TINAGL1 FRZB FES SNED1 FBP1 ZBTB16 ANXA3 SCRN1 TXNDC15 AGT ST6GAL1 CDH6 INPP1 DNAJC9 BCR CLEC10A NAA10 BIRC2 IL32 CALB2 CST7 PRUNE2 EFNB2 NFX1 CD14 SEZ6L2 REG3G SULT2A1 HHEX ITGB6 ADAMTSL2 CRLF1 IDUA CSF2RB IL18 SERPINF2 LDLRAP1 DDR1 ACYP1

Column: mmc1.xlsx-ST8-Unnamed_519
Genes (45): DNAJC21 TNIP1 AKT1S1 ANGPTL7 NAGK ROBO1 GZMA IL17D GSTA1 DRG2 CD109 RP2 NDUFA5 CD38 GFAP ALCAM NINJ1 TNXB HSPG2 ANGPTL1 GGCT GP1BA CACNB3 IL16 EPHB6 FZD8 SCRIB PFKFB2 SWAP70 RAB2B DSG3 LRRC37A2 IDO1 ITPR1 HSD17B14 FAM13A DNAJC9 FOLR2 LTB MAMDC4 FUOM ITIH4 ATXN3 CELA3A DCTN1
